Paper: PMC10957886
Gene lists read by software from the paper's tables and supplementary files (Rummagene). Names were converted to human gene symbols, whatever the organism studied; row order is not kept.

Column: 41598_2024_57396_MOESM1_ESM.docx-0-Features
Genes (6): ACKR2, CENPX, DIO2, DIO3, MAB21L3, UBA7
